Paper: PMC8256894
Gene lists read by software from the paper's tables and supplementary files (Rummagene). Names were converted to human gene symbols, whatever the organism studied; row order is not kept.

Column: fgene-12-607238.nxml--Id
Caption: univariate analysis. Among the 12 candidate variables (Figure 4A), the seven-gene prognosis prediction model (**Table 1**)  Model informationAP002478.1BHLHA15FFAR2IGFBP1KCTD8PHYHD1SLC26A9
Genes (6): BHLHA15 FFAR2 IGFBP1 KCTD8 PHYHD1 SLC26A9
